Paper: PMC12594950
Gene lists read by software from the paper's tables and supplementary files (Rummagene). Names were converted to human gene symbols, whatever the organism studied; row order is not kept.

Column: 41419_2025_8045_MOESM5_ESM.xlsx-Suppl_Table_4-Supplementary_Table_4
Genes (640): AARS1, ABCA9, ABHD1, ABLIM3, ABTB3, ACADS, ACBD5, ACLY, ACO1, ACTA2, ACTB, ACTN1, ADD3, ADGRA3, ADGRD1, ADGRL2, ADK, ADM, ADM2, AEBP1, AEN, AGA, AGPAT5, AK4, AKR1C1, ALDH1A3, ALDH1B1, ALDOC, AMIGO2, ANGPTL2, ANKRD12, ANKRD13A, ANKRD29, ANKRD49, ANPEP, AP3S1, APLP2, APP, ARAP3, ARF6, ARFGEF3, ARGLU1, ARHGAP22, ARHGEF4, ARHGEF40, ARMCX4, ARRDC4, ARSB, ASS1, ATF4, ATF5, ATG9B, ATP13A3, ATP1A1, ATP1B3, AVEN, AWAT2, B2M, B3GLCT, B4GALT1, B4GALT5, BCL7A, BCOR, BDKRB1, BDNF, BEX1, BNIP3, BNIP3L, BOD1, BOK, BRD8, BTG2, BTN3A1, BTN3A2, C10orf88, C1R, C1S, C1orf198, C1orf216, C2CD2, C5orf46, C6orf132, CALD1, CALHM4, CAMK2N1, CAPN2, CARD6, CAVIN1, CBX5, CC2D2A, CCDC80, CCDC81, CCDC82, CCL11, CCL20, CCL28, CCL7, CCN1, CCN2, CCN4, CCND1, CCNDBP1, CCNG1, CCNG2, CCPG1, CCR1, CD276, CD2AP, CD81, CD82, CDK12, CDKN1B, CEMIP, CEP55, CFL2, CHAC1, CITED1, CKAP4, CLCN3, CLEC16A, CLIC3, CLMP, CLTCL1, CMTM3, CNDP2, CNIH3, CNN1, CNN2, CNOT8, COA8, COL11A1, COL13A1, COL15A1, COL4A3, COL4A4, COL6A1, COLEC12, COLGALT1, CPXM1, CRIM1, CRTAP, CSF2RB, CSGALNACT2, CTAGE6, CTDSPL2, CTHRC1, CTPS1, CTSC, CTSL, CTTN, CUL4B, CXCL8, CYB561A3, DCBLD2, DDAH1, DDX11, DDX23, DDX5, DDX50, DENND2D, DHX9, DIPK1A, DIPK2A, DLC1, DNAJB2, DNAJB4, DNAJB9, DNASE1L2, DNMBP, DOCK7, DOP1B, DPYD, DRP2, DSEL, DSTN, DUSP10, DUSP6, DYNC1LI2, DYNLL2, DZIP1, DZIP1L, EDEM3, EDIL3, EDN1, EFHD1, EFNA5, EFR3A, EHD1, EIF3L, EIF4G1, EIF4H, ELN, EMP3, ENC1, ENG, EPHB2, EPHB4, ERGIC2, ERMP1, ETV1, EVC, F2R, F2RL1, F3, FAIM2, FAM107A, FAM111B, FAM124A, FAM167A, FANK1, FBXO11, FDX2, FERMT2, FGD1, FHL1, FILIP1L, FLNA, FMNL2, FMNL3, FNDC1, FNDC3A, FNIP2, FST, FSTL1, FSTL3, FUCA1, FUNDC2, FURIN, FUT8, FZD8, G0S2, GABARAPL1, GALNT10, GBE1, GCN1, GEM, GJA1, GLG1, GLIPR1, GLMP, GPAT4, GPATCH4, GPC5, GPNMB, GPR176, GPR68, GPT2, GRAMD2B, GRN, GTF3C1, GYS1, H2AX, HAPLN1, HAS3, HAX1, HDAC11, HECW2, HEG1, HERPUD1, HEXB, HGS, HIPK2, HK1, HK2, HLA-B, HLA-C, HLA-F, HMGA1, HMGA2, HMGCS1, HNRNPLL, HNRNPM, HSD11B1, HSD17B6, HSP90AB1, HSPA13, HSPA2, HSPA5, HSPB6, HSPB7, HSPH1, HTR2A, HTR7, IFI6, IFT70A, IGF2BP3, IGFBP3, IL1A, IL1R1, IL6, INHBA, INHBE, INPPL1, INSIG2, INTS13, INTU, IP6K2, IRAG1, IRS2, ITGA2, ITGAV, ITGB3, ITGB3BP, ITM2A, JDP2, JRKL, JUN, KBTBD8, KCNK6, KCTD11, KCTD12, KCTD20, KDM5C, KIAA1671, KIF18B, KIF4A, KIF7, KIFC1, KLB, KLHDC2, KRT18, KRT7, L3MBTL2, LAMA1, LAMA4, LAMB3, LAMC1, LASP1NB, LBH, LDHA, LGALS3BP, LGALS8, LHFPL2, LIMA1, LMCD1, LMNA, LMNB2, LONRF1, LOX, LOXL2, LRP8, LRRFIP1, LRRK1, LSM10, LTBR, MAB21L2, MACIR, MAN1A1, MAN1B1, MAN2A1, MAP1A, MAP3K8, MAP4K4, MAPK12, MARVELD1, MBD4, MCC, MCFD2, MCM4, MCTP2, MCU, MDK, MFAP5, MGARP, MGAT4B, MID1, MMP14, MMP16, MMP2, MNMIP1, MOSPD3, MPZL1, MSRB3, MSX1, MTHFD1L, MTHFD2, MUC1, MVP, MYH10, MYH14, MYH9, MYL6, MYL7, MYL9, MYLK, MYO10, MYO1E, NAT2, NCAPD3, NCSTN, NEDD9, NEGR1, NEIL3, NEK7, NES, NEXN, NFATC4, NGLY1, NIPA1, NLRP1, NOL6, NPLOC4, NPPB, NR2F2, NRP1, NRROS, NRXN3, NT5E, NUAK1, NUDCD3, NUP210L, NUPR1, OAF, OGFRL1, OLFML2B, ORMDL1, P4HA1, PAMR1, PAN2, PAWR, PCDH10, PCK2, PCMTD1, PCYOX1, PDGFRA, PDK1, PDK3, PDLIM2, PDLIM3, PDLIM5, PELP1, PET100, PEX11A, PEX13, PFKM, PGRMC2, PHGDH, PHIP, PHLDA1, PI4KA, PIAS2, PICALM, PKMYT1, PKN1, PLA2G4A, PLAU, PLCB4, PLEKHA4, PLEKHG4, PLEKHM1, PLPP3, PLXNA1, PLXNB2, PNN, PNP, PNPLA6, POGLUT1, POGLUT3, POLA2, POMT2, POSTN, POU2F2, PPFIBP1, PPM1G, PPP1R3B, PPP1R3C, PRKAA2, PRKAB2, PRKCI, PRKG2, PRRG1, PRRX1, PSAP, PSMC1, PSMD2, PTCD2, PTER, PTPRA, PTPRZ1, PXDC1, PYGL, RAB27B, RAB31, RAB8B, RAC2, RASSF2, RBM3, RBM7, RBMX, RCAN1, RFLNB, RFWD3, RGL1, RGS17, RHBDF1, RHOQ, RHOU, RIOK3, RIPOR3, RNF41, ROBO1, RORA, RP1L1, RPL10, RPSA, RSBN1, RTN3, RYBP, SAMD4A, SAMTOR, SCAP, SCARA3, SCD, SCG5, SCRIB, SDC1, SEMA3A, SEMA3C, SERGEF, SERINC5, SF3B3, SFPQ, SGIP1, SGK1, SGPL1, SGSH, SH2B3, SH2D4A, SH3D19, SHROOM3, SIGLEC15, SIRPA, SLA, SLC16A1, SLC1A5, SLC2A5, SLC35G1, SLC38A1, SLC38A10, SLC39A8, SLC44A1, SLC4A3, SLC6A15, SLC6A6, SLC7A5, SMIM13, SMIM8, SMPD1, SNAPC3, SNRNP70, SNTA1, SNTB1, SOCS2, SORT1, SPARC, SPECC1, SRPX, STAM2, STEAP3, STK32B, STX12, SUGP2, SUPT6H, SYNPO2, TAF7, TAGLN, TAPBP, TBC1D10B, TCIM, TDG, TENM2, TENT4B, TES, TEX9, TFB1M, TGFBR1, TGFBR2, THBD, THRSP, TIMP3, TLCD3A, TLE4, TMEM119, TMEM181, TMEM45A, TMEM47, TMIGD3, TMTC1, TMTC4, TNFRSF11B, TNFRSF1B, TP53BP1, TP53I11, TPD52, TPM1, TPX2, TRAF5, TRAFD1, TRIM28, TRNAU1AP, TRPA1, TSNAXIP1, TSPAN6, TTC39B, TTYH3, TUFT1, UBE2J1, UHRF1, ULBP1, UST, VAT1L, VCP, VDAC1, VLDLR, VPS37D, VWA3A, WASF3, WDR36, WDR41, WDR45B, WSB1, WWC2, WWTR1, YBX3, YWHAB, ZBED2, ZBTB38, ZC3H7B, ZDHHC5, ZEB2, ZGRF1, ZMIZ2, ZMYND8, ZNF140, ZNF281, ZNF470, ZNF714, ZNF80, ZSWIM8, ZZEF1
